Source: Rummagene, which extracts columns of genes from supplementary tables. Genes are given as human symbols even where the study used another organism, and not in the table's order.

Genes (12): ADIPOQ, ALPL, BGLAP, BMP4, CEBPA, COL1A1, GAPDH, GTF3A, LPL, PPARG, SPARC, SPP1
Column: 41598_2019_41543_MOESM1_ESM.docx-0-Gene_Name
Caption: Total RNA was extracted using PureLink kit (Ambion Life Technologies, Carlsbad, CA, Cat No: **1**)  Supplementary table 1

Genes (7): ACTA2, COL1A2, GAPDH, SERPINB2, SMAD4, TAGLN, TPM1
Column: 41598_2019_41543_MOESM1_ESM.docx-1-Gene_Name
Caption: Total RNA was extracted using PureLink kit (Ambion Life Technologies, Carlsbad, CA, Cat No: **1**)  Supplementary table 1

Genes (673): AAAS, ABCA1, ABCF2, ABHD16A, ACP2, ACP3, ACTG2, ACTR1A, ADAMTS18, ADAMTS4, ADAT1, ADGRB1, ADM, ADPGK, AFF3, AFMID, AHSA1, AIMP2, AK1, AKR1A1, AKR1B1, AKR1C8, AMPD3, ANAPC15, ANG, ANKRD33B, ANKRD37, ANTXR2, ANXA6, AP2A1, APEX1, APOE, APOLD1, AREL1, ARHGAP4, ARHGAP44, ARHGAP45, ARHGEF37, ARRB1, ARSJ, ASF1B, ASS1, ATF3, ATG13, ATP1A4, ATP5MC1, ATP6V0A4, ATP6V0D1, ATP6V0E2, ATP8B3, B9D1, BACC1, BACE1, BAGE, BAMBI, BCAT2, BCL2A1, BET1, BIRC3, BMP2, BMP6, BNIP1, BPNT1, BRI3BP, BRPF1, C9orf78, CABLES1, CACNA1A, CACNG7, CAPN15, CBFA2T2, CC2D1B, CCDC148, CCDC167, CCDC180, CCDC191, CCDC30, CCDC62, CCL20, CCL3, CCL4L2, CCND3, CCNG2, CCT3, CCT7, CD2BP2, CD33, CD44, CDC123, CDC20, CDC25A, CDCA4, CDK13, CFAP144, CFAP20DC, CFAP96, CH25H, CHD5, CHMP7, CHN1, CIAPIN1, CLCN2, CLEC2D, CLK1, CLPB, CMTR1, CNPY3, COA3, COL4A6, COLEC11, COPS9, COQ9, COX4I1, CPAMD8, CPLX3, CRIP1, CRK, CRYBG3, CSAD, CSF2, CSRP1, CTNNBIP1, CTPS1, CUEDC2, CXCL8, CYB5R2, CYB5R5, CYLD, CYP1B1, CYP27C1, CYP3A5, CYP3A7, DAG1, DBNL, DCAF11, DCN, DCTD, DCTN3, DCTPP1, DENND2B, DEPDC5, DHCR24, DHCR7, DHRS11, DMBT1, DMTN, DNAJC17, DNER, DOCK8, DRD4, DSCC1, DTX3, DUOXA1, DYDC2, E2F1, E2F2, EDC3, EDF1, EEF2KMT, EFS, EGR1, EI24, EIF2B4, EIF4A1, ELOA, ELOVL1, ELP6, ENKUR, ERG28, ERGIC3, ERP29, ERRFI1, ERVMER34-1, ETV3, EVC, EXOSC7, F3, FA2H, FAH, FAHD2A, FAM107B, FAM13A, FAM153A, FAM32A, FAM3B, FAM43A, FBF1, FBLN1, FBN1, FBXL14, FBXO28, FBXW10B, FEN1, FHL3, FIG4, FIS1, FITM2, FLAD1, FMO5, FNBP1L, FOXM1, FOXRED1, FOXS1, FSD1L, FTL, GALNT18, GAPDH, GATB, GBA1, GCAT, GCDH, GGN, GINS2, GMFG, GNAT1, GNL3L, GNLY, GPR155, GPR84, GRB14, GSTK1, GSTZ1, GTF2H4, GTF2IRD2B, GTSE1, H2AC13, H2BC11, H3C10, H3C11, H3C15, H3C4, H3C7, H3C8, H4C1, HADHA, HBE1, HCAR3, HERC2, HILPDA, HIVEP2, HLA-B, HLA-DMA, HLA-DPA1, HLA-DPB1, HMCN2, HNRNPAB, HSD17B10, HSPA8, HTR4, ICAM5, ID2, IDH1, IDH3B, IFIT3, IFRD2, IFT46, IGFBP5, IGIP, IGLL1, IGSF8, IKZF2, IL13RA2, IL1A, IL1B, IL1RN, IL23A, IL33, IL36B, IL6, ILF3, ILK, ILKAP, IMP4, IMPA2, INO80C, INTS4, IRAK2, ISG20L2, ITGA3, ITGA5, JAM2, JMJD7, KCNQ2, KDM7A, KIAA0408, KIAA0930, KIRREL3, KLHDC4, KRTAP19-5, KRTAP21-1, KRTAP5-10, KRTAP6-3, L3MBTL2, LCE1C, LCMT1, LCP1, LDLRAP1, LOX, LPAR1, LRCH2, LRR1, LRRC66, LRRC7, LSM2, LTAP1, LUM, LY6K, LYRM4, MAGEA2B, MANBAL, MAP2K3, MAPKAPK3, MC5R, MCAM, MCAT, MCM10, MCM2, MCM4, MCM5, MCRS1, MECR, MED11, MED22, MEFV, METTL9, MIF4GD, MKNK1, MLX, MME, MMP10, MMP19, MMP9, MOCS1, MPV17L2, MRM1, MRPL17, MRPS18A, MRPS7, MRTFB, MSTO1, MT-ATP6, MT-ATP8, MT1E, MTG1, MTMR3, MTSS1, MUC20, MXI1, NAA10, NAA11, NAGK, NAMPT, NAT10, NAV3, NAXE, NDUFA13, NDUFS8, NELFCD, NEU4, NEURL3, NFATC4, NFKBIA, NFKBIB, NGEF, NINJ1, NKIRAS2, NLRP3, NMRAL1, NOG, NOL6, NOMO1, NOP16, NOP2, NOP56, NPR3, NR3C1, NR4A3, NR5A2, NRM, NRN1L, NSMCE1, NSUN4, NSUN5, NTF3, NTNG2, NUBP1, NUP58, NUP93, NUTF2, OAS1, OCA2, OGA, OR10H2, OR9Q1, ORC6, OSGIN2, OSMR, OTUD7B, OTULIN, PAG1, PAGE2, PAGE2B, PARD6A, PARP1, PARP12, PATZ1, PCBP2, PCED1A, PCMT1, PCSK7, PCYT2, PDE2A, PDE4DIP, PDGFRA, PDZK1IP1, PEBP1, PEF1, PFAS, PGAM5, PGD, PGM2L1, PHB2, PHKG2, PIGL, PIK3C2B, PILRA, PIR, PIWIL4, PKIB, PKN3, PLA2G4C, PLA2G4D, PLEK2, PLEKHA6, PLEKHB2, PLEKHG4, PLIN2, PLK1, PLP2, PLXND1, PMF1, POLA2, POLE2, POLR1E, POLR2F, POLR2I, POLR3G, POLR3K, PPARGC1B, PPDPFL, PPIB, PPIE, PPM1F, PPM1G, PPP1R3E, PPP1R7, PPP2R2C, PPP3CC, PPP4R4, PRDM1, PRDX2, PREB, PRKAR1B, PRMT5, PRPF8, PRPS1, PRSS3, PSAT1, PSEN1, PSMA7, PSMB2, PSMB5, PSMB8, PSMB9, PSMC4, PSMC5, PSMD13, PTBP1, PTGES3L-AARSD1, PTGFR, PTGS2, PTPN18, PVR, PXYLP1, PYCR2, PYCR3, QRICH2, RAB29, RACK1, RANGRF, RARG, RASA4, RASD1, RASSF4, RBM4, RBM42, RECQL5, RFT1, RFX8, RGS2, RHCG, RNASE1, RNF122, RNF167, RNF223, RNFT2, RPLP0, RPN1, RPS3, RPS6KA1, RPS6KA4, RRP7A, RTN4IP1, RUVBL1, S1PR3, S1PR4, SAMM50, SCLY, SDF2L1, SDHA, SDHAF2, SDHB, SDHC, SEC13, SEC24A, SELENOW, SENP3, SERPINB2, SERPINB3, SERPINB4, SERPIND1, SESN2, SF3B2, SIPA1L3, SLAMF8, SLAMF9, SLC12A9, SLC1A5, SLC22A15, SLC25A15, SLC25A19, SLC25A20, SLC25A33, SLC2A6, SLC31A1, SLC35A4, SLC35B2, SLC35E3, SLC35F3, SLC35F6, SLC39A3, SLC4A11, SLC52A1, SLC5A12, SLC5A6, SLC7A11, SMAD9, SMARCB1, SMARCD2, SNRNP25, SNU13, SORD, SORL1, SOWAHC, SPHK2, SPINK1, SPINK4, SRP68, SRRT, STC1, STIP1, STOML2, STRA6, STS, STYXL1, SUGP2, SUPT20HL1, SYCE2, SYT7, TACC3, TACO1, TAF9B, TAGLN2, TAOK2, TAS2R30, TCHP, TEAD4, TET2, TFDP1, TFEB, TFF2, THADA, THBS1, THBS4, THOC5, TIMM23, TLE3, TLR2, TMEM147, TMEM179B, TMEM208, TMEM62, TMEM63C, TMEM71, TMEM97, TMT1A, TNF, TNFAIP2, TNFAIP3, TNFAIP6, TNFAIP8, TNFRSF10C, TNFRSF11A, TNFRSF25, TNFSF10, TNMD, TNXB, TOR3A, TRAF1, TRAPPC1, TRAPPC12, TREM1, TRIM33, TRIM6, TRPM2, TSFM, TTC38, TUBA1A, TUBA1C, TUBB, TUBD1, TXNIP, TXNL4B, U2AF1L4, UBD, UBE2L6, ULBP2, UNC5B, USB1, UTF1, VAMP5, VGF, VPS11, VPS25, VSIG4, VSTM4, WASF2, WDR4, WDR55, WDR82, WDR86, WHR1, WNT5B, XRN2, ZBTB1, ZBTB24, ZC3H11D, ZC3H12C, ZC3H13, ZC3H18, ZEB2, ZMAT3, ZMYM2, ZMYND19, ZNF177, ZNF251, ZNF333, ZNF432, ZNF610, ZNF660, ZNF678, ZNF687, ZNF74
Column: 41598_2019_41543_MOESM2_ESM.xlsx-UP_ENTITIES_SERPINB_vs_SCR_FO-Unnamed_5
Caption: Given the observed effects of SERPINB**2**  Supplementary Table 2

Paper: PMC6428815
